Paper: PMC7957287
Gene lists read by software from the paper's tables and supplementary files (Rummagene). Names were converted to human gene symbols, whatever the organism studied; row order is not kept.

Column: 41398_2020_1151_MOESM8_ESM.xlsx-Supplementary_Table_13-Unnamed_3
Caption: Supplementary Table 13-18
Genes (10): NRG3, IMMP2L, CAMKMT, TIAM2, SOX5, RORA, GRM7, RBFOX1, KCNQ2, PPARGC1A

Column: 41398_2020_1151_MOESM8_ESM.xlsx-Supplementary_Table_17-Unnamed_3
Caption: Supplementary Table 13-18
Genes (13): GRM7, CABIN1, ELP3, PRKN, IMMP2L, RORA, NRG3, HHAT, PPARGC1A, SOX5, ANK3, CHRNA7, CYP7B1

Column: 41398_2020_1151_MOESM6_ESM.xlsx-Supplementary_Table_2-Unnamed_4
Caption: Supplementary Table 1-6
Genes (19): MYBL1, ABCB1, DAAM2, NOG, CXCL5, SH2D1B, SVIP, CPA3, CYP1B1, CASS4, AKAP12, AKR1C3, MPHOSPH8, TPST1, VCAN, HIPK1, ADAMTSL4, PTGDR, RHOBTB3

Column: 41398_2020_1151_MOESM6_ESM.xlsx-Supplementary_Table_6-Unnamed_4
Caption: Supplementary Table 1-6
Genes (16): FEZ1, PTGDR, KLRG1, PRF1, PHLDB2, XCL2, TKTL1, SH2D1B, YES1, PPP2R2B, PRR5L, RHOBTB3, AKR1C3, NRG1, COL6A2, AGAP1
